Paper: PMC12783646
Source: Rummagene, which extracts columns of genes from supplementary tables. Genes are given as human symbols even where the study used another organism, and not in the table's order.

Column: 41467_2025_66931_MOESM10_ESM.xlsx-C-Unnamed_1
Genes (6): ACSL4 FTL GCLC GCLM GSS TFRC

Column: 41467_2025_66931_MOESM13_ESM.xlsx-J-Unnamed_1; 41467_2025_66931_MOESM15_ESM.xlsx-J-Unnamed_10
Genes (5): FTL GCLC GCLM GSS TFRC

Column: 41467_2025_66931_MOESM26_ESM.xlsx-I-Unnamed_1
Genes (6): FLT1 GCLC GCLM GSS TFRC THRAP3
